Paper: PMC10176470
Source: Rummagene, which extracts columns of genes from supplementary tables. Genes are given as human symbols even where the study used another organism, and not in the table's order.

Column: ja2c12240_si_001.xlsx-raw-Protein_Gene; ja2c12240_si_001.xlsx-Probe-Comp_Ratio-Unnamed_0; ja2c12240_si_001.xlsx-Sheet1-Unnamed_0
Caption: ja2c12240_si_001.xlsx
Genes (403): AARS1 ABCE1 ABCF1 ACACA ACAT1 ACLY ACO2 ACTG1 ACTN4 ADSL AHCY ALB ALDH18A1 ALDH9A1 ALDOA ALG1 ALG14 ANP32A ANP32B ANXA5 ANXA6 APEX1 API5 ARL3 ASNS ATIC ATP1A1 ATP2A2 ATP5F1A ATP6V1A BAG6 BANF1 BAX BUB3 C18orf32 CAD CALR CAND1 CANX CAPRIN1 CAPZB CCT2 CCT3 CCT4 CCT5 CCT6A CCT7 CCT8 CFL1 CKAP4 CKB CLIC1 CLTC CNBP COMT COPB2 CS CSDE1 CSE1L CTTN CYB5B DARS1 DBNL DDB1 DDX17 DDX19A DDX21 DDX39B DDX3X DDX5 DENR DERL1 DHX15 DHX9 DLD DNAJA1 DYNC1H1 ECHS1 EEF1D EEF1G EEF2 EFTUD2 EIF3A EIF3B EIF3H EIF3I EIF3L EIF4A1 EIF4A3 EIF4G1 EIF5A ENDOD1 ENO1 EPRS1 ERH ETFA FASN FBL FDPS FEN1 FHL1 FKBP4 FLNA FSCN1 FUBP1 GANAB GAPDH GART GATD3 GNL3 GOT2 GPI GSR GSTO1 GSTP1 H4C1 HADHA HMGB1 HMGB2 HMOX2 HNRNPA0 HNRNPA1 HNRNPA2B1 HNRNPA3 HNRNPAB HNRNPD HNRNPDL HNRNPF HNRNPH1 HNRNPK HNRNPL HNRNPM HNRNPR HNRNPU HPRT1 HRNR HSD17B10 HSP90AA1 HSP90AB1 HSP90B1 HSPA1A HSPA4 HSPA5 HSPA8 HSPA9 HSPD1 HSPH1 IARS2 IDH1 IGF2BP1 ILF2 ILF3 IMPDH2 IPO5 IPO7 JUP KHDRBS1 KHSRP KIF5B KPNA2 KPNB1 KRT1 KRT10 KRT14 KRT16 KRT2 KRT4 KRT5 KRT9 LAP3 LDHA LDHB LMNB1 LRPPRC LRRC59 MAPRE1 MATR3 MCCC1 MCCC2 MCM2 MCM3 MCM4 MCM5 MCM6 MCM7 MDH2 MGST3 MIF MTCH2 MTHFD1 MYBBP1A MYH9 NASP NLE1 NME1 NOC2L NONO NOP56 NOP58 NPEPPS NPM1 NUMA1 OAT OCIAD1 OLA1 P4HB PA2G4 PABPC1 PAFAH1B1 PAICS PARK7 PARP1 PC PCBP1 PCBP2 PCCA PCNA PDCD6IP PDIA3 PDIA4 PDIA6 PES1 PFN1 PGD PGK1 PGM1 PHB1 PHF6 PHGDH PKM PLS3 PNN PPIA PPID PPM1G PPP2R1A PRAF2 PRDX1 PRDX2 PRDX3 PRDX4 PRDX6 PRKCSH PRKDC PRMT1 PRPF19 PRPF8 PRXL2A PSAT1 PSMA1 PSMA3 PSMA4 PSMA6 PSMB5 PSMC2 PSMC6 PSMD1 PSMD2 PSMD6 PSME2 PTBP1 PTGES2 PTGES3 PXN RACK1 RAN RANBP1 RANGAP1 RARS1 RBBP7 RCC1 RCC2 REEP5 RFC3 RNH1 RO60 RPA1 RPL10 RPL10A RPL11 RPL12 RPL13 RPL14 RPL15 RPL17 RPL18 RPL18A RPL24 RPL27A RPL28 RPL3 RPL30 RPL32 RPL4 RPL5 RPL7 RPL7A RPL8 RPLP0 RPN1 RPS11 RPS12 RPS14 RPS15A RPS16 RPS2 RPS20 RPS3 RPS3A RPS4X RPS5 RPS6 RPS8 RPSA RRBP1 RTN3 RTN4 RTRAF RUVBL1 RUVBL2 SAE1 SAMM50 SDHA SEC61A1 SERBP1 SF3B1 SF3B3 SFPQ SFXN1 SHMT2 SLC16A1 SLC25A11 SLC25A3 SLC25A5 SLC25A6 SLC35E1 SLC3A2 SLC7A5 SMC3 SND1 SNRNP200 SPTBN1 SRP68 SRPK1 SRPRB SRSF3 STIP1 STT3A SUPT16H SYNCRIP TAGLN2 TALDO1 TARDBP TARS1 TCOF1 TCP1 TFRC TK1 TKT TLN1 TMEM33 TMX1 TOMM40 TOP2A TPI1 TRAP1 TRIM28 TRMT112 TTLL12 TUBB TUBB6 TUFM TXN TXNDC5 TXNRD1 TXNRD2 U2AF1 UBA1 UBAP2L UCHL1 UPF1 UQCRC1 USP14 VARS1 VCP VDAC1 VDAC2 VDAC3 VIM XPO1 XRCC5 XRCC6 YARS1 YWHAB YWHAE YWHAG YWHAH YWHAQ YWHAZ ZMPSTE24 ZNF503 ZNF629 ZYX

Column: ja2c12240_si_001.xlsx-Probe-Protein_Gene; ja2c12240_si_001.xlsx-Probe-Comp_Ratio-Unnamed_4; ja2c12240_si_001.xlsx-Sheet1-Unnamed_4
Caption: ja2c12240_si_001.xlsx
Genes (342): AARS1 ABCE1 ACACA ACAT1 ACLY ACO2 ACTG1 ACTN4 AHCY ALB ALDH18A1 ALDH9A1 ALDOA ALG1 ALG14 ANP32A ANP32B ANXA5 ANXA6 API5 ATP1A1 ATP2A2 ATP5F1A ATP6V1A BAG6 BAX C18orf32 CALR CAND1 CANX CAPRIN1 CAPZB CCT2 CCT3 CCT4 CCT5 CCT6A CCT7 CCT8 CFL1 CKAP4 CKB CLTC CNBP COMT CS CSE1L CTTN CYB5B DARS1 DBNL DDB1 DDX17 DDX19A DDX21 DDX39B DDX3X DDX5 DHX15 DHX9 DLD DNAJA1 ECHS1 EEF1D EEF1G EEF2 EFTUD2 EIF3A EIF3B EIF3I EIF3L EIF4A1 EIF4A3 EIF4G1 EIF5A ENDOD1 ENO1 EPRS1 ERH ETFA FASN FBL FDPS FHL1 FKBP4 FLNA FSCN1 FUBP1 GANAB GAPDH GART GATD3 GNL3 GOT2 GPI GSR GSTO1 GSTP1 H4C1 HADHA HMGB1 HMGB2 HMOX2 HNRNPA1 HNRNPA2B1 HNRNPA3 HNRNPAB HNRNPD HNRNPDL HNRNPF HNRNPH1 HNRNPK HNRNPL HNRNPM HNRNPR HNRNPU HPRT1 HRNR HSD17B10 HSP90AA1 HSP90AB1 HSP90B1 HSPA1A HSPA4 HSPA5 HSPA8 HSPA9 HSPD1 HSPH1 IDH1 IGF2BP1 ILF2 ILF3 IMPDH2 IPO5 IPO7 KHSRP KIF5B KPNA2 KPNB1 KRT1 KRT10 KRT14 KRT2 KRT4 KRT5 KRT9 LAP3 LDHA LDHB LMNB1 LRPPRC LRRC59 MATR3 MCCC1 MCM2 MCM3 MCM4 MCM5 MCM6 MCM7 MDH2 MGST3 MIF MTCH2 MTHFD1 MYBBP1A MYH9 NASP NLE1 NONO NOP56 NOP58 NPM1 NUMA1 OAT OCIAD1 OLA1 P4HB PA2G4 PAFAH1B1 PAICS PARK7 PARP1 PC PCBP1 PCBP2 PCCA PCNA PDCD6IP PDIA3 PDIA4 PDIA6 PES1 PFN1 PGK1 PGM1 PHB1 PHF6 PHGDH PKM PLS3 PNN PPIA PPM1G PPP2R1A PRDX1 PRDX2 PRDX3 PRDX4 PRDX6 PRKCSH PRKDC PRMT1 PRPF8 PRXL2A PSAT1 PSMA1 PSMA3 PSMA6 PSMB5 PSMC2 PSMD1 PSMD2 PSME2 PTBP1 PTGES2 PTGES3 PXN RACK1 RAN RANBP1 RANGAP1 RARS1 RBBP7 RCC2 REEP5 RO60 RPA1 RPL11 RPL12 RPL14 RPL15 RPL17 RPL18 RPL18A RPL28 RPL3 RPL30 RPL4 RPL5 RPL7 RPL7A RPL8 RPN1 RPS11 RPS14 RPS15A RPS16 RPS2 RPS3 RPS3A RPS4X RPS5 RPS8 RPSA RRBP1 RTN3 RTN4 RTRAF RUVBL1 RUVBL2 SAE1 SEC61A1 SERBP1 SF3B1 SF3B3 SFPQ SHMT2 SLC16A1 SLC25A11 SLC25A3 SLC25A5 SLC35E1 SLC3A2 SMC3 SND1 SNRNP200 SPTBN1 SRPK1 SRPRB SRSF3 STIP1 STT3A SUPT16H SYNCRIP TAGLN2 TALDO1 TARDBP TARS1 TCOF1 TCP1 TFRC TK1 TKT TLN1 TMX1 TOMM40 TOP2A TPI1 TRIM28 TTLL12 TUBB TUFM TXN TXNDC5 TXNRD1 TXNRD2 UBA1 UBAP2L UCHL1 UPF1 UQCRC1 USP14 VARS1 VCP VDAC1 VDAC2 VIM XPO1 XRCC5 XRCC6 YARS1 YWHAB YWHAE YWHAG YWHAH YWHAQ YWHAZ ZNF503 ZNF629 ZYX

Column: ja2c12240_si_001.xlsx-probe_sig-Protein_Gene
Caption: ja2c12240_si_001.xlsx
Genes (87): ACACA ACTN4 ALDOA ANP32B ATP2A2 C18orf32 CANX CCT5 CCT7 CCT8 CFL1 CKAP4 CKB CSE1L CYB5B DLD EEF2 EIF4G1 ENO1 FHL1 FLNA GANAB GOT2 GSR GSTO1 H4C1 HMGB2 HMOX2 HNRNPA1 HNRNPD HNRNPK HNRNPU HSPA1A HSPA5 HSPA8 HSPA9 HSPD1 IPO5 KHSRP KPNB1 LDHB MCCC1 MDH2 MYBBP1A NPM1 P4HB PA2G4 PAICS PARP1 PC PCCA PCNA PDIA3 PHGDH PKM PRDX3 PRDX4 PRDX6 PSMB5 PSMD2 PTGES2 REEP5 RPL11 RPL12 RPL15 RPS2 RPS3A RPS5 RTN3 SERBP1 SLC25A3 STIP1 STT3A TCP1 TFRC TKT TOP2A TRIM28 TUBB UCHL1 VDAC2 VIM XRCC5 XRCC6 YWHAE ZNF629 ZYX

Column: ja2c12240_si_001.xlsx-Competition-Protein_Gene
Caption: ja2c12240_si_001.xlsx
Genes (334): ABCE1 ABCF1 ACACA ACAT1 ACLY ACO2 ACTG1 ADSL AHCY ALB ALDH18A1 ALDOA ALG14 ANP32A ANP32B ANXA6 APEX1 API5 ARL3 ASNS ATIC ATP1A1 ATP2A2 ATP5F1A ATP6V1A BAG6 BANF1 BUB3 CAD CALR CAND1 CANX CAPZB CCT2 CCT3 CCT4 CCT5 CCT6A CCT7 CCT8 CFL1 CKAP4 CKB CLIC1 CLTC CNBP COPB2 CS CSDE1 CSE1L CTTN CYB5B DARS1 DDB1 DDX17 DDX21 DDX39B DDX3X DDX5 DENR DERL1 DHX15 DHX9 DLD DNAJA1 DYNC1H1 ECHS1 EEF1D EEF1G EEF2 EFTUD2 EIF3A EIF3B EIF3H EIF3I EIF3L EIF4A1 EIF4A3 EIF4G1 EIF5A ENO1 EPRS1 ERH ETFA FASN FDPS FEN1 FHL1 FKBP4 FLNA GANAB GAPDH GART GOT2 GPI GSTO1 GSTP1 H4C1 HADHA HMGB1 HMGB2 HMOX2 HNRNPA0 HNRNPA1 HNRNPA2B1 HNRNPA3 HNRNPAB HNRNPD HNRNPDL HNRNPF HNRNPH1 HNRNPK HNRNPL HNRNPM HNRNPR HNRNPU HPRT1 HRNR HSD17B10 HSP90AA1 HSP90AB1 HSP90B1 HSPA1A HSPA4 HSPA5 HSPA8 HSPA9 HSPD1 HSPH1 IARS2 IDH1 IGF2BP1 ILF2 ILF3 IMPDH2 IPO5 IPO7 JUP KHDRBS1 KHSRP KPNA2 KPNB1 KRT1 KRT10 KRT14 KRT16 KRT2 KRT5 KRT9 LDHA LDHB LMNB1 LRPPRC LRRC59 MAPRE1 MATR3 MCCC1 MCCC2 MCM2 MCM4 MCM5 MCM6 MCM7 MDH2 MGST3 MIF MTCH2 MTHFD1 MYBBP1A MYH9 NME1 NOC2L NONO NOP56 NOP58 NPEPPS NPM1 OAT OCIAD1 P4HB PA2G4 PABPC1 PAICS PARK7 PARP1 PC PCBP2 PCCA PCNA PDCD6IP PDIA3 PDIA4 PDIA6 PES1 PFN1 PGD PGK1 PHGDH PKM PLS3 PNN PPIA PPID PPP2R1A PRAF2 PRDX1 PRDX2 PRDX3 PRDX4 PRDX6 PRKCSH PRKDC PRMT1 PRPF19 PSMA1 PSMA3 PSMA4 PSMA6 PSMB5 PSMC2 PSMC6 PSMD1 PSMD2 PSMD6 PTBP1 PTGES2 PTGES3 RACK1 RAN RANGAP1 RARS1 RBBP7 RCC1 RCC2 REEP5 RFC3 RNH1 RPL10 RPL10A RPL11 RPL12 RPL13 RPL14 RPL15 RPL18 RPL18A RPL24 RPL27A RPL28 RPL3 RPL30 RPL32 RPL4 RPL5 RPL7 RPL7A RPL8 RPLP0 RPS11 RPS12 RPS14 RPS15A RPS16 RPS2 RPS20 RPS3 RPS3A RPS4X RPS5 RPS6 RPS8 RPSA RTN3 RTN4 RUVBL1 RUVBL2 SAMM50 SDHA SF3B1 SF3B3 SFPQ SFXN1 SHMT2 SLC25A11 SLC25A3 SLC25A5 SLC25A6 SLC3A2 SLC7A5 SND1 SNRNP200 SRP68 SRPRB STIP1 STT3A SYNCRIP TAGLN2 TARDBP TCP1 TFRC TKT TLN1 TMEM33 TMX1 TOP2A TPI1 TRAP1 TRIM28 TRMT112 TUBB TUBB6 TUFM TXN TXNDC5 TXNRD1 U2AF1 UBA1 UCHL1 UQCRC1 VARS1 VCP VDAC1 VDAC2 VDAC3 VIM XPO1 XRCC5 XRCC6 YWHAB YWHAE YWHAH YWHAQ YWHAZ ZMPSTE24

Column: ja2c12240_si_001.xlsx-comp_sig-Protein_Gene
Caption: ja2c12240_si_001.xlsx
Genes (140): AHCY ALDOA API5 ATIC CALR CAND1 CCT3 CCT4 CCT5 CCT7 CCT8 CFL1 CKAP4 CKB CLIC1 CLTC CS CSE1L CYB5B DDB1 DDX17 DDX21 DDX5 DERL1 DHX15 DHX9 DLD EEF1G EEF2 EIF3B EIF4A1 EIF4G1 EIF5A ENO1 EPRS1 ETFA FASN FHL1 GANAB GAPDH GPI H4C1 HADHA HMOX2 HNRNPA1 HNRNPA2B1 HNRNPA3 HNRNPF HNRNPK HNRNPL HNRNPM HNRNPR HNRNPU HSP90AA1 HSP90AB1 HSP90B1 HSPA1A HSPA4 HSPA5 HSPA8 HSPA9 HSPD1 ILF3 IMPDH2 IPO5 IPO7 KPNA2 KPNB1 LDHA LRPPRC MCM6 MCM7 MDH2 MYBBP1A NONO NPM1 OAT P4HB PA2G4 PAICS PARP1 PCNA PDIA6 PGK1 PHGDH PKM PLS3 PPIA PRDX1 PRKDC PSMC2 PTGES2 RACK1 RAN RANGAP1 RARS1 REEP5 RPL11 RPL12 RPL15 RPL18 RPL28 RPL3 RPL4 RPL5 RPL7 RPL7A RPLP0 RPS11 RPS14 RPS2 RPS3 RPS3A RPS4X RPS5 RPS8 RTN3 RUVBL2 SF3B1 SF3B3 SFPQ SHMT2 SND1 SNRNP200 SRPRB TCP1 TKT TPI1 TUBB TXN TXNRD1 UBA1 UCHL1 UQCRC1 VDAC2 VIM XRCC5 XRCC6 YWHAE YWHAH
